Paper: PMC11913779
Source: Rummagene, which extracts columns of genes from supplementary tables. Genes are given as human symbols even where the study used another organism, and not in the table's order.

Column: mmc2.xlsx-INCITE-12_p-values-Unnamed_3
Genes (6): CCL3, IDO1, HLA-DQA1, KLRK1, CD8A, CXCL10

Column: mmc2.xlsx-INCITE-12_p-values-Unnamed_4
Genes (6): CCL4, LAG3, CXCL9, CIITA, HLA-DRB1, FASLG

Column: mmc2.xlsx-INCITE-12_p-values-Unnamed_5
Genes (6): CMKLR1, GZMK, HLA-DRA, CD8A, CD3E, STAT1

Column: mmc2.xlsx-INCITE-12_p-values-Unnamed_6
Genes (5): CXCL10, STAT1, CCL5, HLA-E, KLRC1

Column: mmc2.xlsx-INCITE-12_p-values-Unnamed_7
Genes (5): IFNG, KLRC4, NKG7, CXCL9, GZMK

Column: mmc6.xlsx-CNV_detail-driver_genes_in_CNV_event
Genes (26): VEGFA, PTEN, MTOR, APC, SMAD2, FBXW7, EPHA3, MET, MAP3K1, GATA4, EGFR, GATA6, FGFR1, TP53, ARID2, EPHA2, CCNE1, CDKN2A, FGFR2, SMAD4, MDM2, ERBB2, MYC, RASA1, CDK6, PBRM1
